Paper: PMC13572349
Gene lists read by software from the paper's tables and supplementary files (Rummagene). Names were converted to human gene symbols, whatever the organism studied; row order is not kept.

Column: 18_2026_6300_MOESM1_ESM.docx-2-Antibody
Genes (8): SNAI1 KRT8 EPCAM TWIST1 GAPDH KRT14 ABI2 TRIM32
